Paper: PMC11729158
Source: Rummagene, which extracts columns of genes from supplementary tables. Genes are given as human symbols even where the study used another organism, and not in the table's order.

Column: medi-104-e41210.nxml-Table_1-Items
Genes (6): IDH1 MYCN TERT MGMT IDH2 BRAF
